Paper: PMC11905070 (part 1 of 3)
Gene lists read by software from the paper's tables and supplementary files (Rummagene). Names were converted to human gene symbols, whatever the organism studied; row order is not kept.

Column: ADVS-12-2415717-s005.xlsx-kerat_DEG_d1-Unnamed_0
Genes (321): AARS1, ABHD14B, ABL2, ACO2, ACSL1, ACSS2, ADAMTS1, AHI1, AKAP12, ALDH18A1, ALDH3B1, ALKBH5, ALS2CL, ANKRA2, ANKRD10, ANPEP, AQP3, ARF4, ARFGAP1, ARG2, ARL4D, ARL5B, ATM, ATOSB, ATXN1, AURKA, BCKDHA, BCL6, BIRC5, BRAF, BRD2, C12orf75, C1orf56, CBLB, CBX4, CCL2, CCNB1, CCNT1, CDC42SE1, CDKN1A, CDKN1C, CDKN2B, CDKN2D, CDKN3, CENPF, CEP55, CHPF, CLCA4, CLEC2B, CLK1, CLMN, COG3, COG6, COL1A1, COL1A2, CPEB4, CRABP2, CTNNB1, CTSK, CXCL1, CXCL17, CXCL5, CXCL6, CXCL8, DCN, DDIT3, DEFB1, DHCR7, DLGAP5, DNAJA1, DNAJB1, DNAJB9, DNAJC25, DNAJC4, DYRK3, ECHDC3, EHD1, EIF5A, ELF3, ELP2, EML2, ENTPD4, ENTPD7, EPCAM, ERCC5, FAM89B, FASN, FAT2, FGD4, FKBP14, FLVCR1, FNIP1, FOXA1, FOXC1, FOXO1, FOXQ1, FYB1, GADD45B, GAK, GALE, GARRE1, GCAT, GCHFR, GDF15, GFPT1, GNG11, GOLGA2, GOLGA3, GOLGA4, GOLT1B, GPR180, GSE1, GTF3C5, H1-0, H1-10, H1-2, H2AC19, H2AC25, H2AC8, H2AJ, HAPSTR1, HELLS, HERPUD1, HEXIM1, HIPK2, HMMR, HNRNPH1, HOOK2, HOXA5, HPGD, HSD17B7, HSPA1A, HSPA1B, IBTK, IDI1, IER5L, IFI27, IFI35, IFI6, IFIT3, IFRD1, IL32, IL6R, INSIG1, INTS6, IQGAP3, ISG15, JARID2, JUND, KCNK6, KDELR3, KHDC4, KIF4A, KLHDC10, KLK8, KRT15, KRT8, LAMB3, LAP3, LENG8, LGALS1, LMF2, LRATD2, LRRC75A, LTBP3, LYST, MAFG, MAGED1, MAP3K8, MCEE, ME1, MIB2, MICA, MINDY2, MMP1, MMP3, MOGS, MT-ATP8, MT-ND4L, MT-ND6, MT1F, MT1M, MT1X, MTHFR, MUS81, MVD, MX1, NASP, NBAS, NBEAL2, NECTIN4, NEDD9, NEU1, NFX1, NKTR, NNMT, NPC1, NR1D1, NR4A1, NUCLEOLIN, NUSAP1, OSER1, PCF11, PCLO, PCNX4, PDE4DIP, PDGFRA, PDXDC1, PGM1, PGM3, PHACTR3, PHKG1, PHLDA2, PI4K2A, PILRB, PITX1, PLCD1, PLD1, PLEKHM2, PNLIPRP3, PNPLA2, POLM, POLR1G, PPARG, PPM1K, PPP2R5A, PRC1, PRRC1, PRSS22, PRSS8, PSIP1, PTMS, PTTG1, PXDC1, RAB27B, RAB4B, RABGGTB, RASSF6, RBBP6, RESF1, RFC3, RRS1, RSRP1, S100A4, SACK1A, SC5D, SCAPER, SCARB1, SCD, SCML1, SEC16A, SEC23B, SEC24A, SEC24D, SECISBP2, SELENOI, SEMA4B, SERPINE2, SLC17A5, SLC31A1, SLC35E1, SLC3A2, SLC50A1, SLPI, SPG11, SPTSSA, SREBF1, SRGAP2B, SRGAP2C, SRSF8, STC1, STK32C, STMN1, SUCO, TACSTD2, TCEA2, TCF4, TGFB1, TGFBR3L, TLCD2, TM7SF2, TMEM158, TMEM214, TMEM259, TMEM265, TMEM39A, TMEM80, TMEM91, TMPRSS4, TNFSF10, TP53, TP53I13, TP53INP2, TPM2, TRIB3, TSC22D3, TSPAN13, TTC3, TUBA1A, UBN2, ULBP2, UPP1, USP11, VAMP2, VEGFA, VIM, WHR1, WIPI1, WTAP, XPOT, YIPF2, ZBTB41, ZBTB43, ZC3H6, ZFP36, ZMYM5, ZNF292, ZNF430, ZNF561, ZNF791, ZNF827

Column: ADVS-12-2415717-s005.xlsx-kerat_DEG_d6-Unnamed_0
Genes (815): AAMDC, AARS1, ABCA1, ABCG1, ABHD14A, ACAT2, ACSL1, ADA, ADAP1, ADGRF1, ADGRF4, ADSS1, AFAP1L2, AFTPH, AGR2, AHCTF1, ALDH1B1, ALDH3A1, ALDH3B1, ALDH3B2, ALOX5AP, ALPK1, ALS2CL, ALYREF, AMIGO2, AMOT, ANKRD13A, ANKZF1, ANXA2, ANXA3, ANXA8, ANXA8L1, AP3S2, APOC1, APOD, APOL6, APPL2, AQP3, ARFGEF2, ARFGEF3, ARG2, ARHGAP27, ARHGAP8, ARHGDIB, ARHGEF16, ARHGEF2, ARID5B, ARTN, ASS1, ATAD1, ATF3, ATF4, ATG4D, ATM, ATP1B3, ATP8B1, ATXN2L, AXIN1, B3GNT3, B3GNT7, B3GNT8, BACH2, BAIAP2L1, BBC3, BCAM, BCKDHA, BCL6, BDH1, BEST1, BET1, BET1L, BEX3, BICDL2, BIRC3, BRMS1L, C12orf75, C1R, C1S, C1orf74, C6orf136, C6orf141, C9orf72, CADM1, CALD1, CALHM2, CAMK2G, CAMSAP3, CAMTA2, CAPN12, CAPN7, CARS1, CASC3, CAV1, CAVIN1, CAVIN3, CBFA2T2, CBX4, CCDC174, CCDC69, CCL2, CCN2, CCNB1, CCND2, CCNO, CCPG1, CD14, CD59, CDA, CDC25B, CDC50B, CDH13, CDK14, CDKN1B, CEACAM1, CEBPA, CELF1, CEMIP, CENPL, CENPT, CEP15, CEP44, CERS3, CETN2, CFB, CFL1, CHAC1, CHCHD10, CHMP6, CIMAP1B, CITED2, CITED4, CIZ1, CKS2, CLCF1, CLDN15, CLDN4, CLDN7, CLINT1, CLK1, CLK3, CLMN, CLTB, CLU, CMBL, CMYA5, CNGA1, COL12A1, COL17A1, COL1A1, COL3A1, COL4A1, COL4A2, COL6A1, COL6A2, COL8A1, COMMD4, CORO2A, COXFA4L3, CPD, CPEB2, CPEB4, CPNE2, CPNE7, CRABP2, CRACR2B, CREB5, CREBRF, CREG1, CREG2, CROT, CRYBG2, CST3, CST6, CSTF2, CTNNAL1, CTSK, CTSL, CTSV, CTXN1, CXADR, CXCL17, CXCL8, CYBA, CYP1B1, CYP3A5, CYP51A1, CYRIA, DAAM1, DAPK2, DAPP1, DBI, DBP, DCAF10, DCN, DDI2, DDIT3, DDIT4, DENND4C, DEPDC7, DEPP1, DGKE, DGKH, DHCR7, DHRS3, DHRS9, DKK3, DLG5, DNAAF4, DNAH14, DNAJA3, DNAJB9, DNAJC1, DPCD, DPYSL2, DRAM2, DSG3, DST, DUSP14, DUSP6, DVL1, DYNLL1, DYRK2, EBP, EDARADD, EDEM3, EEIG1, EFEMP1, EFNA3, EHF, EID2, EIF1B, EIF4EBP1, ELF3, ELP2, EML2, EPB41, EPB41L1, EPB41L4B, EPB41L5, EPCAM, EPGN, EPHX1, EPRS1, EREG, ERG28, ERN1, ESRP1, ETFDH, ETNK2, EVA1A, FAABTP, FADD, FAM43A, FANCE, FANK1, FAP, FBXO25, FBXO44, FEM1B, FEN1, FERMT1, FGF2, FGFBP1, FHIP2B, FILIP1L, FJX1, FLYWCH1, FN1, FOSB, FOXC1, FOXC2, FOXO3, FST, FUT3, FYB1, GAPVD1, GAREM1, GAS6, GATAD1, GBP1, GCHFR, GCNT3, GDF11, GDF15, GFPT1, GJB2, GK5, GLIPR1, GLRX, GNB4, GNG11, GOLGA2, GOLGA3, GOLGA5, GOLPH3L, GOLT1B, GPAA1, GPBP1L1, GPC4, GPCPD1, GPR107, GRK2, GRPEL2, GTF2IRD1, GTF3C6, GTPBP2, GUCY2D, GULP1, H1-0, H1-3, HACD4, HELLS, HERPUD1, HINT3, HMBOX1, HMGB3, HMGCS1, HNRNPA1L3, HNRNPD, HNRNPM, HOOK1, HOOK2, HOXD8, HPGD, HRK, HSD17B1, HSD17B10, HSD17B2, HSPA13, HSPA2, HSPA5, HSPA9, HTRA1, HYOU1, IARS1, ID3, IDI1, IER3, IFIH1, IFIT1, IFRD1, IGFBP6, IGFBP7, IKBKB, IL11, IL1A, IL1RN, IMP3, IMPA2, INHBA, INO80C, INSIG1, INTS10, IRF7, IRX3, ITGA6, ITGB6, ITGB8, ITGBL1, ITM2C, ITPR3, ITPRIP, IVL, IVNS1ABP, JMY, JPT1, JRK, KAT6A, KCNG1, KCNJ15, KCTD11, KDM7A, KHDC4, KIF13B, KIF20B, KIF9, KIZ, KLF10, KLF2, KLF4, KLF5, KLHL24, KRABD1, KRT14, KRT16, KRT5, KRT7, KRT80, LAMA4, LAMB2, LAMC2, LARGE2, LARP1B, LBH, LCN2, LDLRAP1, LEMD1, LEMD2, LETMD1, LFNG, LGALS1, LHFPL2, LHFPL6, LIAS, LIPH, LMCD1, LMNA, LMO4, LMTK1, LONP1, LPAR3, LRP11, LRRC75A, LTBP2, LYPD3, MACC1, MAFG, MAOA, MAP1B, MAP2, MAP3K7CL, MARCKSL1, MARF1, MARK4, MBOAT2, MCM3, MCM5, MCRIP2, ME1, METRNL, METTL25B, MFAP2, MFAP5, MIA2, MID1IP1, MKNK2, MLLT3, MLPH, MME, MMP10, MMP14, MMP19, MOB3B, MOCOS, MOSPD3, MPP7, MROH6, MSMO1, MT-ND6, MT1E, MT1M, MT2A, MTHFD2, MTR, MTX3, MUC1, MUC16, MUC20, MUC4, MXRA5, MYADM, MYL9, NAA25, NAMPT, NBEAL2, NCKAP1, NCOA7, NCS1, NECAB3, NEDD9, NEXN, NFKBIL1, NHLRC2, NHLRC3, NIBAN1, NIPAL1, NMU, NNMT, NOS1AP, NPEPPS, NR1D1, NR1D2, NR4A1, NR4A3, NRARP, NSG1, NT5DC2, NT5E, NUAK1, NUPR1, OCLN, ODC1, OGT, OSBP, OSBPL2, OSR2, OXR1, P2RY6, P4HA1, PARD6B, PARP6, PCK2, PCLAF, PCOLCE, PDCD2L, PDGFB, PDGFRA, PDK4, PDS5A, PDXDC1, PER3, PEX1, PFN1, PGM2, PGPEP1, PHC3, PHF1, PHGDH, PHLDA2, PHLDB1, PHYKPL, PIGL, PIK3CB, PIR, PITX1, PKN1, PLCG2, PLCXD2, PLEK2, PLEKHA7, PLEKHH3, PLIN2, PLOD2, PMEPA1, PMP22, PNLIPRP3, PNP, PODNL1, POLR2L, POLR3D, POLRMT, POP5, POPDC3, PORCN, POU2F1, PPARA, PPARG, PPL, PPP1R3D, PPTC7, PRDM1, PRKCD, PRKCE, PRR15L, PRSS12, PRSS22, PRSS23, PRSS3, PRSS8, PRXL2A, PSAP, PSAT1, PSG5, PTHLH, PTK6, PTMS, PTPRE, PTPRM, PTTG1, PWWP2B, PYCR1, RAET1G, RALGAPA2, RAMP1, RANBP9, RANGAP1, RAPGEFL1, RARRES1, RASSF5, RBCK1, RBM3, RBM47, RDH13, RECK, REPS1, RFLNB, RFNG, RGCC, RGS2, RHBDL1, RHOB, RICTOR, RNF114, RNF187, RNF213, RRAD, RRM2B, RUVBL1, S100A10, S100A13, S100A2, S100A3, S100A4, S100P, SAA1, SAA2, SACK1A, SAMD12, SAMD8, SAT2, SAYSD1, SCD5, SCNN1A, SDCBP2, SEC23A, SEC24A, SEC24B, SEC24D, SECTM1, SEL1L, SELENOM, SELENOP, SEMA4A, SERPINB8, SERPINE2, SERPINF1, SERPING1, SERTAD1, SERTAD4, SESN2, SESN3, SESTD1, SFN, SFRP1, SGK1, SH2D4A, SH3BGRL, SHMT2, SIPA1, SIPA1L2, SIX4, SKAP2, SLC11A2, SLC12A2, SLC17A5, SLC1A5, SLC22A15, SLC25A44, SLC2A1, SLC2A11, SLC31A1, SLC31A2, SLC37A2, SLC3A2, SLC45A4, SLC66A3, SLC7A11, SLC7A5, SLFN5, SLITRK6, SMAD7, SMCHD1, SMCR8, SMIM3, SNAI2, SNAPC3, SNCA, SNRNP25, SNX18, SOCS1, SORL1, SOWAHB, SOX9, SP1, SPAG4, SPARC, SPATA18, SPIRE1, SPON2, SPRR1B, SPSB3, SQLE, SRGAP2, SRGAP2C, SRGAP3, SRPX, SRRM2, SRSF3, SRSF7, SRXN1, STC2, STK32C, STK39, STMN1, STRBP, SUGCT, SULF2, SULT1E1, SULT2B1, SUMF1, SVIP, SYTL2, SYVN1, TAF1D, TAGLN, TAOK3, TARS1, TC2N, TCEA1, TCEAL3, TCEAL4, TCF4, TCF7L1, TEAD3, TENT2, TFAP4, TFPI, TFPI2, TGFBR3L, TGIF2, THAP3, THBD, THEM6, THEMIS2, TIMM8B, TJP2, TJP3, TLCD2, TLL1, TM2D2, TMC4, TMC5, TMEM106B, TMEM14A, TMEM158, TMEM167B, TMEM176A, TMEM176B, TMEM184A, TMEM237, TMEM38A, TMEM38B, TMEM43, TMEM91, TMEM97, TMEM98, TMPRSS13, TMPRSS4, TNFRSF6B, TNKS2, TNPO1, TOP3B, TPM1, TPM2, TPX2, TRABD, TRAPPC1, TRIB3, TRIM22, TSC22D3, TTBK2, TTC17, TTC39B, TTC9, TTLL12, TUBA1A, TUBA1B, TUBA4A, TUBB2A, TUBB3, TUBB4B, TUBB6, TUBE1, TXNDC17, TXNRD1, UBE2S, UBE2T, ULK1, UNC5B, UPP1, UQCC1, URB1, USP53, VEGFA, VGLL3, VILL, VMP1, VRK2, WARS1, WBP2, WDR54, WNT5B, WNT7A, XBP1, XPOT, YARS1, YIPF6, YPEL2, ZBTB16, ZBTB43, ZC3H6, ZCCHC7, ZFAND2B, ZMYM5, ZNF217, ZNF22, ZNF331, ZNF428, ZNF451, ZNF467, ZNF503, ZNF579, ZNF598, ZNF750, ZNF83

Column: ADVS-12-2415717-s005.xlsx-fib_DEG_d1-Unnamed_0
Genes (845): A1BG, ABCC3, ABHD16A, ACBD3, ACKR4, ACTB, ADAMTS1, ADAMTS4, ADAMTS5, ADISSP, ADPRHL1, ADSS2, AFTPH, AHI1, AHNAK, AKAP8, AKAP9, AKR1C1, AKR1C2, ALDH18A1, ALDH1L2, ALDH2, ALG2, ALG9, ALKBH5, ALKBH7, AMPD2, AMPD3, ANG, ANGPT1, ANGPTL4, ANKRD10, ANKRD42, ANO3, ANPEP, APCDD1L, APOBEC3C, APOL2, ARF4, ARFGAP1, ARFGEF2, ARFIP2, ARHGAP18, ARHGAP22, ARHGEF1, ARHGEF19, ARL1, ARL2BP, ARL5B, ARMCX1, ARMCX2, ARMCX3, ASCC2, ASPHD1, ASPM, ATAD2, ATAD3A, ATG101, ATG13, ATL2, ATM, ATP2B4, ATP6AP2, ATP6V0A2, ATP6V0B, ATP6V0D1, ATP6V1E1, ATP6V1G1, ATP8B2, ATXN2L, B4GALT3, B4GALT7, BAG2, BAG3, BAZ1A, BAZ2A, BBOF1, BCKDHA, BCL6, BET1, BET1L, BEX4, BID, BIN1, BLZF1, BMPER, BNIP1, BOD1, BPNT2, BRD2, BSDC1, BST2, C11orf24, C11orf96, C19orf33, C1orf56, C9orf72, CACUL1, CADPS2, CALCOCO1, CALD1, CALM2, CALU, CAMLG, CARHSP1, CARS2, CAV1, CCDC137, CCDC174, CCL2, CCL20, CCL7, CCNB1, CCND1, CCNT1, CCPG1, CCZ1, CD276, CDC42EP3, CDK2AP2, CDK5RAP3, CDK6, CDK7, CDKN3, CDR2, CDR2L, CEBPD, CEMIP, CENPF, CEP55, CEP95, CERCAM, CERT1, CFAP20, CH25H, CHD3, CHKA, CHMP2B, CHPF, CHST7, CIB1, CISD3, CITED2, CITED4, CKAP2, CLCN6, CLDN11, CLSPN, CMIP, CMPK1, CNN3, CNOT6L, CNP, COASY, COG1, COG3, COG6, COG7, COL1A2, COL5A1, COPA, COPB2, COPE, COPG1, COPZ2, COQ9, COX20, CPAP, CPPED1, CREB3, CRLS1, CSE1L, CSF3, CSRP2, CTH, CTNNB1, CTPS1, CXCL12, CXCL2, CXCL6, CXXC1, CYB561, CYB561D2, CYCS, CYP7B1, CYSTM1, DAPK3, DCAF10, DCP1A, DCTPP1, DDIT3, DDX55, DEDD2, DEK, DENND4A, DERL1, DHDDS, DHFR, DKK1, DLGAP5, DNAJB9, DNAJC1, DNAJC25, DNAL1, DNTTIP1, DPAGT1, DPH7, DRG1, DTX3L, DUS1L, DYM, DYRK3, DYRK4, EAF2, EDNRB, EEF1AKMT4, EHD3, EIF1B, EIF2AK3, ELOVL5, ELP1, ELP2, ELP5, EMP2, EMSY, ENC1, ENTPD4, ENTPD7, EPOR, EPRS1, EPSTI1, ERCC5, ERLEC1, ESCO1, EVI5, EXOSC9, EZR, FABP5, FADS1, FAHD2A, FAM174A, FAM216A, FAM229B, FAM8A1, FBLN2, FBXL12, FBXL15, FBXL17, FBXO32, FBXO33, FBXO8, FILIP1L, FJX1, FKBP10, FKBP14, FKBP3, FKBP7, FNIP1, FRMD4A, FRMD6, FTL, FTSJ1, FYRD1, GADD45G, GAK, GALNT5, GATAD1, GBF1, GBP1, GBP2, GBP3, GCAT, GFPT1, GK, GK5, GLIPR1, GLMP, GLT8D1, GMPPA, GOLGA1, GOLGA2, GOLGA3, GOLGA4, GOLGB1, GOLM2, GOLPH3, GOLPH3L, GOLT1B, GON7, GORASP2, GOSR1, GOSR2, GPATCH4, GPR107, GPR180, GPR68, GPX8, GSDME, H2AC25, HACL2, HAGH, HAPSTR1, HAS2, HBEGF, HBP1, HDDC3, HEATR5A, HECTD1, HELLS, HERPUD1, HEXIM1, HILPDA, HIP1, HLA-DPB1, HM13, HMGB1, HMMR, HOXA9, HOXC10, HOXC9, HSPA13, HSPA1A, HSPA1B, HSPA5, HSPA9, HSPB1, HSPB3, IARS1, IBTK, ICAM1, ICAM3, IER3, IER3IP1, IFI27, IFI35, IFI44, IFI44L, IFI6, IFIT1, IFIT3, IFITM1, IFRD1, IFT20, IFT27, IGF2BP3, IKBIP, IL33R, IL6, ING1, INHBA, INSIG1, INSIG2, INTS10, ISG15, ISG20L2, ITGA2, ITGAE, JARID2, JMJD6, JMY, JPT1, JUND, KCNK1, KCNK6, KDELR2, KDELR3, KIZ, KLF10, KLHDC10, KLHL24, KRT13, KRT14, KRT17, KRT81, KTI12, LACTB2, LAMB2, LAP3, LAPTM4A, LARP1B, LCMT1, LGALS8, LIF, LIMA1, LIMD2, LIN37, LIN7B, LIPA, LMAN1, LMF2, LMO7, LONP1, LOX, LOXL1, LPCAT1, LRRC47, LRRC59, LRRC75A, LTAP1, LTBP4, LTN1, LYSMD2, LYSMD3, LZTFL1, MACO1, MAF1, MAFG, MAGED1, MAGED2, MAGEF1, MAGEH1, MAGT1, MANF, MAP1LC3B, MAP3K7CL, MARCKS, MBD1, MCEE, MCM3, MCM4, MED10, MED8, METTL21A, METTL8, MEX3C, MFF, MFSD2A, MGAT2, MIA2, MIA3, MIB2, MID1IP1, MIGA1, MINDY2, MKRN2, MMP14, MMUT, MNT, MOGS, MON1B, MON2, MPC1, MPRIP, MRPL55, MRPS6, MSTO1, MT-ATP6, MT-ATP8, MT-CO1, MT-CO2, MT-CO3, MT-CYB, MT-ND1, MT-ND3, MT-ND4, MT-ND4L, MT-ND6, MT1F, MT1G, MT1X, MTHFR, MX1, MX2, MXRA5, MYH9, MYNN, MYO9A, NABP2, NAGK, NAMPT, NANS, NAPA, NARF, NASP, NAT9, NAV3, NBAS, NCDN, NCS1, NDEL1, NDUFA5, NECAP1, NEU1, NEXN, NFIL3, NFKBIB, NHERF1, NME7, NOC3L, NOP16, NOP56, NOPCHAP1, NPRL2, NRN1, NSMCE3, NUCLEOLIN, NUDT8, NUP58, NUS1, NUSAP1, NXT1, OAS2, OAS3, OAT, ODAD3, OPN3, ORMDL3, OSBP, OSER1, OSR2, OSTC, OSTM1, P3H1, P3H4, P4HB, PALLD, PAPSS2, PARP14, PARP9, PCLAF, PDE12, PDE4DIP, PDGFRA, PDLIM4, PDXDC1, PELO, PGM1, PGM3, PGRMC2, PHF11, PHF19, PHF5A, PHKG1, PHKG2, PHLDA2, PIGBOS1, PILRA, PIM3, PIP4P1, PITPNB, PJA2, PKD1, PKN1, PLEKHB2, PLOD2, PLPBP, PLPP3, PLPP5, PLPPR2, PLS3, PNPLA2, POFUT2, POLR1G, POLR2C, POLR3D, PPARA, PPFIBP1, PPIL3, PPIP5K2, PPM1K, PPP1R11, PPP1R15B, PPP1R21, PRADC1, PRAF2, PRC1, PREB, PREX1, PRKD1, PRNP, PRRC1, PSMC4, PTGDS, PTGES, PTGS2, PXDC1, PYCARD, PYCR1, RAB3B, RABAC1, RANBP9, RASD1, RASSF1, RAVER1, RBM7, RBPJ, RCN3, RDH11, RECK, REEP4, REL, RFLNB, RGMB, RHOB, RILPL2, RINT1, RLF, RLIM, RMDN3, RNASE4, RND3, RNF113A, RNF139, RNF41, RNF5, RNF8, RPS6KC1, RRAS2, RSPO3, RTCB, RTRAF, S100A10, S100A2, S100A8, S100A9, SAFB2, SAMD9, SAMHD1, SAR1B, SARAF, SART1, SAT2, SBNO1, SBSN, SCAMP3, SCFD2, SCML1, SCYL1, SDCCAG8, SDE2, SDF2L1, SDHAF1, SEC13, SEC16A, SEC23A, SEC23B, SEC23IP, SEC24A, SEC24D, SEC31A, SEC61A1, SEC61G, SEL1L, SELENOI, SELENOK, SELENOS, SEPHS2, SERP1, SERPINH1, SERTAD3, SEZ6L2, SGTA, SH3D19, SIAH2, SIKE1, SLC10A3, SLC17A5, SLC17A9, SLC19A2, SLC1A3, SLC25A38, SLC2A10, SLC2A3, SLC30A5, SLC30A7, SLC31A1, SLC33A1, SLC35A2, SLC35E1, SLC35F6, SLC35H1, SLC36A4, SLC37A3, SLC38A10, SLC39A10, SLC39A7, SLC39A9, SLC3A2, SLC50A1, SLC52A2, SLFN11, SLIT2, SMAGP, SMARCC2, SMCO4, SMIM14, SMOX, SMURF2, SNAPC2, SNX6, SP110, SPARC, SPATS2L, SPDL1, SPNS1, SPSB3, SPTY2D1, SQSTM1, SRA1, SRP54, SRPK1, SRPRA, SRPRB, SRPX2, SRSF8, SSB, STAT1, STAT6, STEAP1B, STMN1, STRAP, SUCO, SURF1, SURF4, SVIL, SWI5, SYNGR2, SYVN1, TAF13, TAP1, TBC1D15, TBC1D17, TBC1D23, TBC1D8B, TBL2, TCEA3, TCEAL9, TERF2IP, TES, TFAM, TFB2M, TGDS, TGFBR2, TGFBR3, TGM2, THBS2, THOC3, THUMPD1, THY1, TIMM8B, TM4SF1, TM9SF2, TMED3, TMED9, TMEM101, TMEM106B, TMEM14A, TMEM158, TMEM181, TMEM208, TMEM214, TMEM216, TMEM243, TMEM248, TMEM263, TMEM38B, TMEM39A, TMEM50B, TMEM54, TMEM97, TMF1, TMOD3, TMUB1, TMX2, TNFAIP6, TNFRSF11B, TNIP3, TNRC6C, TNS3, TOM1, TOX4, TP53I13, TP53I3, TPM1, TPMT, TPRA1, TPRG1L, TRAP1, TRAPPC2B, TRIB3, TRIM22, TRMT1, TRMT2A, TRNP1, TRPA1, TSN, TSPYL2, TSSC4, TTC3, TVP23B, TXNDC11, TXNDC5, TYMS, UBA5, UBE2J1, UBE4A, UBN2, UFL1, UGGT2, ULBP2, UNC50, UPF3B, UQCC4, USP11, USP36, USP38, UTP14A, UTP20, VAMP2, VASN, VCPIP1, VPS53, WARS1, WBP2, WHR1, WIPI1, XAF1, XPC, XPNPEP1, XPNPEP3, XPOT, YIF1A, YIF1B, YIPF2, YIPF5, YIPF6, YKT6, YME1L1, YRDC, YWHAH, ZBTB11, ZBTB21, ZBTB41, ZCCHC7, ZFAND2A, ZFP36, ZFPL1, ZNF275, ZNF292, ZNF598, ZNF622, ZNF770, ZNF791, ZNRD2, ZSWIM8
